Paper: PMC12466598
Gene lists read by software from the paper's tables and supplementary files (Rummagene). Names were converted to human gene symbols, whatever the organism studied; row order is not kept.

Column: animals-15-02665.nxml-Table_3-Traits
Genes (18): CDK2, CDK4, CYP27B1, ERBB3, FRS2, GDF11, HSD17B6, IFNG, ITGA5, KRT18, KRT7, KRT8, NR4A1, PTGES3, SLC11A2, SP1, STAT1, VDR
